Gene lists read by software from the paper's tables and supplementary files (Rummagene). Names were converted to human gene symbols, whatever the organism studied; row order is not kept.

Genes (16): IQCB1 CFHR3 NPHP1 NPHP4 NPHS2 TRPC6 NPHP3 WT1 EYA1 MYH9 CTNS COL4A5 PAX2 CLDN16 COL4A3 COQ8B
Column: 12882_2026_5229_MOESM2_ESM.xlsx-Sheet1-Unnamed_1

Genes (16): NUP133 IFT140 SGPL1 CEP83 NUP107 TTC21B NPHP3 ACTN4 COL4A4 NUP93 OCRL NPHP4 CFHR5 THBD WT1 NUP160
Column: 12882_2026_5229_MOESM3_ESM.xlsx-Sheet1-Unnamed_2

Paper: PMC13760769
